Paper: PMC8346285
Gene lists read by software from the paper's tables and supplementary files (Rummagene). Names were converted to human gene symbols, whatever the organism studied; row order is not kept.

Column: elife-67085-supp1.csv--Gene
Caption: top 200 mammal-centric genes (the ‘M200’ set), which also showed high MECP2 correlations (R>0.49) (**Supplementary file 1**)  Genes most co-evolved with MECP2
Genes (385): SIGLEC9, CEP152, FBXO24, POU4F3, DNAI3, METTL25B, TMEM179B, YBEY, IKBKG, CMBL, HLA-DPA1, TONSL, GLYAT, ARPIN, STX10, HEXIM1, CCDC34, FAM111A, RCC1L, TCN2, MAGEH1, MRPL9, SLC39A13, NOC4L, TMEM236, KIZ, MECP2, CFAP157, CDCP1, GALM, HPS1, GRIPAP1, DMBX1, RNF135, CCDC142, CCDC158, RENBP, LPAR2, CFB, DPH7, SUSD6, KIAA0753, TMEM25, PPP1R10, OAZ2, PIGU, TMA16, PPT2, DET1, KEAP1, FUZ, GPS2, HAUS7, PRF1, TTC22, TARBP2, DPP9, GEMIN2, MED29, DDX20, INO80B, HOXB1, DLGAP4, KATNIP, SPRYD7, BORCS5, CUTA, WIPF2, LIN37, SLC45A3, FAM221B, XRCC1, MRO, WDR54, DCAF15, INTS5, PWP1, AGTRAP, TDO2, CDKN3, KASH5, CREB3L1, BAG6, KCTD21, RPL26, PSTK, HEXIM2, NFKBIL1, CNTROB, RNASEH2B, PHOSPHO1, RCC2, THOC6, CEBPE, ELP5, ALDH7A1, C19orf67, ABCB9, HAX1, MADD, MMAB, MYBPC3, SPATA46, CCDC150, GRIN3A, SECISBP2L, OPN5, MED25, PM20D2, BABAM1, NOSTRIN, TYSND1, FBXL12, MRPL4, TMEM9B, ZFHX3, CYP24A1, HLA-DQA2, DAXX, N4BP3, RPL30, PRDM1, BAG3, ZMYND15, HLA-DOA, TRPC4AP, SPINDOC, ZBED8, POLR3D, GGCX, TPCN1, TINF2, PCED1A, MAGED4, RALGAPB, HROB, TGIF2, RPL26L1, NDP, TTC23, NPPA, CCDC17, CDC37, HAUS5, ANKAR, OS9, RSL24D1, MEA1, C14orf93, UPK3A, ISG15, C6orf136, EPM2AIP1, ZIC3, ILDR2, GMIP, KCNQ1, THAP7, RANGAP1, EIF2AK4, URGCP, CCHCR1, STX6, MAGED2, ITGAD, PCMT1, RIGI, LIM2, POLR1H, C1orf50, PHF5A, MED24, EIF6, ALK, TCF20, CIART, SNRNP35, GNL1, CATSPERG, CCDC22, SEC11A, HAUS4, TRAPPC14, AKAP4, BANP, ACO2, BAHCC1, TMUB2, MAG, UBE4B, SHTN1, WASHC4, H6PD, KLHL26, AP5B1, BLVRB, NUTM1, ACIN1, SAXO4, FNBP4, ILDR1, CCDC110, WDR13, SNN, POMT2, MAPKAP1, IRAK1, FSCN3, UTP20, NODAL, KIAA1958, MAGEE2, DEK, PFDN2, CRYBA1, ZNF862, NRN1, SMG9, PIH1D2, GHITM, SNRNP25, NRM, RNF31, ASF1B, MARCHF5, ACKR3, CCDC106, DDIT4, UPK2, PORCN, B4GALNT1, IL17RC, PRRT3, RTP1, TP53INP1, NOL10, NFATC2IP, CXorf38, CNBD2, THTPA, SIGLEC7, TFPT, TMEM101, DDIT4L, NELFE, GRN, MFAP4, TRIML1, SNAPC2, NR1D1, DNMT3L, STPG1, TRMO, PFDN4, CARD6, LRRC36, PGLYRP2, DPP8, ABT1, HPX, DNM2, ICAM1, DOK1, ACP5, HLA-DRA, SLC32A1, FGG, NMRK1, PRKRA, MINPP1, EXD1, TCP11L1, SLC60A1, PBDC1, AIRIM, ATXN7L3, TEFM, TEP1, MAPK8IP2, ARMC5, PQBP1, TCAP, PLG, GKN1, HOXA7, KPTN, PSTPIP2, MAGED1, SPRYD4, DORIP1, PGLYRP4, LRP10, CTNNBL1, TMEM143, KIAA0825, WDR6, TCF19, STRC, ASF1A, CEP250, DENND6B, MANSC1, SHARPIN, TUBGCP6, RNF175, PGLYRP3, ECM1, HLA-DQA1, NMI, LMF2, CIMAP1C, OAZ3, NEU1, DNAJB11, TMEM54, DZIP3, LSR, RTP2, RBPJL, NUDT22, LRRC49, EXPH5, SKIC2, ALLC, TAPBP, DNMT1, SLC15A4, EPOR, KLHL6, TEKTL1, KLF6, VPS9D1, TDRKH, PIF1, PTOV1, AKAP3, UQCC1, DSN1, DENND6A, SYNGAP1, PELP1, RBM39, TULP1, ZCWPW1, PSTPIP1, XRCC6, POT1, NSUN2, B4GALNT2, MEDAG, TMEM232, POLR3H, NCAPH2, TNFRSF11A, RIF1, VSTM2L, HRH4, CALCOCO1, SFTPB, MBD1, RBBP8, AKNA, XAB2, ARMC12, CEP72, OCLN, NCKAP5L, GSS, TTI1, GTF3C4, ITGAM, SCNM1, PCARE, PLPBP, MYOD1, BIVM-ERCC5, DTL, LECT2, SEC11C, IQSEC2, MROH7, ICAM3, RNF121, TTC23L, RHOJ

Column: elife-67085.nxml--Gene_1
Caption: HDAC 1HDAC4HDAC6HDAC1HDAC2HDAC3HDAC7
Genes (7): HDAC4, HDAC6, HDAC1, HDAC2, HDAC3, HDAC9, HDAC7

Column: elife-67085-supp3.docx-0-Gene
Caption: RNA (Bier et al., 2018). The primer sequences are described in the supplementary files (**Supplementary file 3**)  RT-PCR primer sequences
Genes (5): GFAP, IL13, MRC1, BDNF, CD86
